Paper: PMC11059811
Source: Rummagene, which extracts columns of genes from supplementary tables. Genes are given as human symbols even where the study used another organism, and not in the table's order.

Column: sbad184.nxml-Table_4-Protein
Genes (10): A2M APOL1 C4A C4B C5 C8B CFB FGB FGG LRG1

Column: sbad184.nxml-Table_5-Protein
Genes (9): APOH C1R C1S C6 F2 LUM RBP4 SERPING1 TTN

Column: sbad184_suppl_supplementary_tables_1-10_figures_1.pdf-0-Protein_Gene_Name
Genes (16): A1BG A2M AFM AGT AHSG ALB APCS APOA1 C1S C6 CLU CPN2 GC PLG PROS1 TTR

Column: sbad184_suppl_supplementary_tables_1-10_figures_1.pdf-2-APOA2
Genes (40): APOA4 APOB APOC2 APOC3 APOD APOE APOH APOL1 APOM AZGP1 C1QC C1R C2 C3 C4A C4B C4BPA C5 C7 C8A C8B C9 CFB CFH CFI CP F12 F2 FGA FGB FGG FN1 GSN HBA1 HBB HP HPR HPX HRG IGFALS

Column: sbad184_suppl_supplementary_tables_1-10_figures_1.pdf-3-IGHG2
Genes (25): IGL ITIH1 ITIH2 ITIH4 KLKB1 KNG1 LRG1 LUM ORM1 ORM2 PON1 RBP4 SERPINA1 SERPINA3 SERPINA4 SERPINA6 SERPINA7 SERPINC1 SERPIND1 SERPINF1 SERPINF2 SERPING1 TF TTN VTN

Column: sbad184_suppl_supplementary_tables_1-10_figures_1.pdf-4-Protein
Genes (34): A2M AFM APCS APOA4 APOB APOC2 APOL1 C2 C4A C4B C5 C6 C8B CFB CFI CP CPN2 F12 FGA FGB FGG GC HBA1 HBB HPR IGFALS LRG1 PROS1 RBP4 SERPINA1 SERPINA7 SERPINC1 SERPIND1 VTN

Column: sbad184_suppl_supplementary_tables_1-10_figures_1.pdf-5-IGLV3-25
Genes (35): A1BG AGT AHSG APOA1 APOA2 APOC3 APOD APOE APOH APOM AZGP1 C1R C3 C4BPA C7 C8A C9 CFH F2 FN1 GSN HRG ITIH4 KLKB1 KNG1 LUM ORM1 ORM2 PON1 SERPINA4 SERPINF1 SERPINF2 SERPING1 TTN TTR

Column: sbad184_suppl_supplementary_tables_1-10_figures_1.pdf-6-TF
Genes (12): ALB C1QC C1S CLU HP HPX IGL ITIH1 ITIH2 PLG SERPINA3 SERPINA6

Column: sbad184_suppl_supplementary_tables_1-10_figures_1.pdf-7-Protein
Genes (10): A2M C2 C4A C4B CFB FGA FGB FGG LRG1 SERPIND1

Column: sbad184_suppl_supplementary_tables_1-10_figures_1.pdf-8-Protein
Genes (10): A2M C2 C4A C4B C8B CFB FGA FGB SERPIND1 VTN

Column: sbad184_suppl_supplementary_tables_1-10_figures_1.pdf-9-Protein
Genes (9): A2M AGT C6 C8B CP FGA FGB HRG SERPINF1

Column: sbad184_suppl_supplementary_tables_1-10_figures_1.pdf-10-Protein
Genes (31): AGT APOE APOH APOM AZGP1 C1R C1S C3 C4B C5 C6 CFB CFH CLU F12 F2 GSN IGL LUM ORM1 ORM2 RBP4 SERPINA1 SERPINA3 SERPINA6 SERPINC1 SERPINF1 SERPINF2 SERPING1 TF TTN

Column: sbad184_suppl_supplementary_tables_1-10_figures_1.pdf-11-PON1
Genes (37): A1BG A2M AFM APCS APOA4 APOB APOC2 APOC3 APOL1 C2 C4BPA C7 C8A C9 CFI CP CPN2 FGA FGB FGG FN1 GC HP HPR HPX HRG IGFALS ITIH1 ITIH2 ITIH4 KLKB1 KNG1 LRG1 PROS1 SERPINA4 SERPINA7 VTN

Column: sbad184_suppl_supplementary_tables_1-10_figures_1.pdf-12-SERPIND1
Genes (12): AHSG ALB APOA1 APOA2 APOD C1QC C4A C8B HBA1 HBB PLG TTR

Column: sbad184_suppl_supplementary_tables_1-10_figures_1.pdf-14-Unnamed_0
Genes (10): APOB APOC2 APOM C1R F12 FGA HPR KNG1 RBP4 TTN

Column: sbad184_suppl_supplementary_tables_1-10_figures_1.pdf-15-Protein
Genes (6): A2M C3 CLU HP PROS1 TTR
